Paper: PMC5095006 (part 1 of 2)
Source: Rummagene, which extracts columns of genes from supplementary tables. Genes are given as human symbols even where the study used another organism, and not in the table's order.

Column: oncotarget-07-36366-s005.xlsx-Ovary_vs_peri-Gene_ID
Caption: ovary vs lymph node respectively. Table 2 gives the number of differentially expressed genes (**Supplementary File S4**)
Genes (71): LPAR3, SCGB1D2, FN1, NABP1, CACHD1, SUPV3L1, MPPED2, GDF3, VENTX, RPS6KA6, STK10, C7, SLC19A3, MGP, CCL11, TARS3, CTPS2, DNAJB4, KRT7, GBP1, MED12, INHBA, C1orf115, FMO2, POTEI, CD33, COA8, KYNU, VAT1L, SSR2, ACP3, GRIPAP1, SCHIP1, FOS, VAPA, BCAT1, NR2F1, FDCSP, NCK1, SLC44A2, RERE, THNSL2, HTRA4, ERG, FOXI1, KCNMA1, PGBD5, CDCA5, GJA3, RPL5, FGD4, FUT2, CACNB4, ADRA2C, FGF14, CD44, KCNB1, CD163, VPS33B, RASD2, TLN2, BSPRY, OLR1, RHBDD3, BEST4, LEFTY1, ZNF235, CRY2, PXYLP1, RAD9A, IL12A

Column: oncotarget-07-36366-s005.xlsx-Ovary_vs_peri-Gene_Name
Caption: ovary vs lymph node respectively. Table 2 gives the number of differentially expressed genes (**Supplementary File S4**)
Genes (76): PXYLP1, CDCA5, BSPRY, SSR2, FUT2, KCNMA1, INHBA, SCGB1D2, IL12A, SLC44A2, MUC20, CACHD1, RPL5, KYNU, FOXI1, ACP3, MED12, HTRA4, OLR1, CD163, GBP1, GJA3, MT-ND6, RERE, BCAT1, C1orf115, POTEI, HSPA1A, KRT7, CCL11, ADRA2C, FOS, LPAR3, CD33, SLC19A3, FGD4, CTPS2, TLN2, MGP, THNSL2, CACNB4, TARS3, PGBD5, VENTX, VPS33B, ZNF235, ERG, GRIPAP1, CRY2, H2AC19, SUPV3L1, DNAJB4, KCNB1, LEFTY1, C7, FGF14, PSORS1C1, BEST4, FN1, GDF3, NR2F1, SCHIP1, FMO2, RAD9A, MPPED2, FDCSP, VAPA, RASD2, COA8, CD44, NCK1, STK10, VAT1L, RHBDD3, NABP1, RPS6KA6

Column: oncotarget-07-36366-s005.xlsx-Ovary_vs_lymph-Gene_ID
Caption: ovary vs lymph node respectively. Table 2 gives the number of differentially expressed genes (**Supplementary File S4**)
Genes (282): CD53, MACIR, RPS6KA6, PDE3A, KCNJ5, PXDN, GADD45G, THOC3, ARHGEF3, RPS5, HOXC8, CILP, DPYD, NPR1, H3C1, DUS1L, SLC19A3, CD1C, DNAJB1, MOCS2, PARVG, DOCK10, ZFP92, TUBA3D, SNAI1, H3C4, MYL12B, OPLAH, COPS6, NXN, TACR1, TMEM252, CRAT, MS4A1, OR2B2, NPIPB12, ST6GALNAC5, SWSAP1, VWF, FDCSP, MECR, FCGR2B, CD22, CD69, PLAC8, PHACTR3, TPGS1, TMC8, EIPR1, BPIFB1, ADAM29, ZDHHC3, GJA3, LPAR3, KRT5, COL19A1, TRMT44, ZMAT5, SNTA1, ZAP70, H2BC4, FLG, HBP1, GIT2, FJX1, NELL1, KLF10, KLHDC4, RAI2, VRK3, MEAF6, MARVELD3, ANXA5, PIPOX, ALKBH7, LTO1, FGF14, PGBD5, KHDRBS1, NCKAP1L, DES, TCHP, EGR1, HSD17B4, PCDHB1, BCL2, PRRG1, ADRA2C, NOL11, XYLT2, POLD3, PIGX, KTN1, NBR1, PRUNE2, CEACAM5, CD44, NR2E3, USP15, CST6, CLEC12A, SLC39A3, ITGB3, SLC45A4, JUN, POTEI, LRRN4CL, RASGRP3, MEIS2, RNF130, TMEM156, DCN, H2AC25, TTC9, H2BC5, CENPC, FIBIN, GPR137, SLC44A2, MICU2, PTGDR, COQ9, PLAAT2, PCDH7, DOCK8, GPR25, ACP3, PPP1R12A, OSBPL8, FAM168B, SDK2, SLC9A2, POTEE, INHBA, SLC5A5, CHD9NB, SCML2, MICAL3, ALDH3B2, LYPD1, STPG1, EIF2D, TM4SF1, CASQ2, IKZF1, ANXA6, SATB1, LEFTY1, CYP8B1, NKTR, NCK1, PSKH1, FBXO21, MFSD2A, IL12A, ANXA3, NR2F1, DEPDC1, MED17, ADAMTS1, MAGEC1, DOCK2, DIABLO, ZC3H12D, LINGO1, SEC24D, OGG1, PXMP4, ZNF883, CTPS2, ZNF195, BLK, FUT2, ADAM28, PELI2, CLEC7A, COTL1, G0S2, AKAP13, CLNS1A, PNPLA4, C1orf115, ANO5, VPS16, MCOLN3, RTN4RL1, FGF9, CCL28, GABRD, GDF3, LMCD1, PPP2CB, ALDOB, LMBR1L, MSX1, AP3M1, AUTS2, CHDH, SKIC3, FBXO32, STON2, PNMA8A, THSD7A, H1-2, FCMR, EPHA7, CENPS, ZNF618, H2BC26, USP46, PPP4R2, SORBS1, TMEM243, H2AC11, LEF1, TCF4, CRISPLD2, FAAH2, C3, LYPD2, ZNF90, GSTP1, PDLIM3, SPON1, RPS29, TRAPPC10, FIBP, THSD4, CFTR, PAX5, BTAF1, FBLN7, SLC19A1, FCGR2A, LRP1B, EIF3A, ANGPTL1, UBR2, FSCN1, MRPL21, TMPRSS3, EFHC2, KLK8, PITPNM3, ZDHHC24, SEMA6C, FYN, RAB11B, DDX28, KRT4, FIS1, DOK5, LRRN4, SPTLC3, CNR2, ZBED2, ZMIZ2, PANK2, EDN2, TTYH2, PLIN4, IAH1, CNOT7, SIDT1, TNS1, CCDC89, ADGRE5, ADPGK, NDP, CLIP1, DUSP1, H2BC18, DDIT4L, MMP9, SLC6A14, MYEF2, CYP3A7, MELTF, H1-0, MPPED2, FADS1, EIF4B

Column: oncotarget-07-36366-s005.xlsx-Ovary_vs_lymph-Gene_Name
Caption: ovary vs lymph node respectively. Table 2 gives the number of differentially expressed genes (**Supplementary File S4**)
Genes (286): ZDHHC3, SPON1, TPGS1, PTGDR, BPIFB1, SLC45A4, H2AC25, DOCK10, MEAF6, HLA-DOA, CILP, MFSD2A, LEFTY1, COTL1, ZMAT5, PRRG1, DIABLO, MED17, VRK3, FGF14, THSD4, ADPGK, PELI2, GADD45G, MICU2, STON2, NR2F1, SORBS1, FAM168B, KLHDC4, H2BC18, LRRN4CL, USP15, NELL1, KRT4, ADAM29, COPS6, PIGX, KTN1, IL12A, EPHA7, H2AC11, LINGO1, SEC24D, SCML2, CYP8B1, IKZF1, RAI2, SPTLC3, AP3M1, USP46, LYPD2, H2BC26, GPR137, COL19A1, MICAL3, MT-ATP8, RNF130, HSPA1A, PDE3A, OR2B2, CLEC12A, PNMA8A, FUT2, CLNS1A, TCF4, PXMP4, MYL12B, FSCN1, ZC3H12D, PANK2, TACR1, FBXO32, DCN, BTAF1, ZNF618, ADAM28, H2AC19, EDN2, H1-0, NPEPL1, MOCS2, PLAAT2, VWF, LRRN4, FGF9, MAGEC1, JUN, KCNJ5, MEIS2, EIF4B, FLG, CFTR, DEPDC1, ZAP70, GIT2, EIF2D, COQ9, CD53, BLK, RPS6KA6, INHBA, FIBP, SLC9A2, FYN, CCL28, IAH1, FBXO21, DOK5, TTYH2, TUBA3D, SLC19A1, H3C4, ACP3, DPYD, NCKAP1L, MELTF, PRUNE2, CENPC, PPP1R12A, ZBED2, GPR25, LMBR1L, C1orf115, CRISPLD2, SEMA6C, TRMT44, HOXC8, CLIP1, TMEM156, STPG1, NPR1, POTEI, TMEM252, PSKH1, CD22, MSX1, ANXA5, XYLT2, NXN, KHDRBS1, MS4A1, RAB11B, GDF3, FCMR, GJA3, FAAH2, CASQ2, RPS29, H2BC5, MECR, PAX5, G0S2, LMCD1, EIPR1, PCDH7, CTPS2, PITPNM3, DES, NKTR, SLC5A5, SNTA1, FCGR2A, SNAI1, ANXA6, AKAP13, C3, SLC6A14, FIBIN, THSD7A, ST6GALNAC5, SKIC3, CD1C, DNAJB1, PXDN, FDCSP, ZDHHC24, EGR1, SWSAP1, POTEE, MPPED2, MARVELD3, TMPRSS3, PDLIM3, TCHP, H3C1, OGG1, NCK1, H1-2, DDX28, SDK2, HBP1, NDP, ANO5, ZNF90, ZNF195, PPP2CB, UBR2, CRAT, ALDH3B2, TMC8, ANGPTL1, KLF10, ZMIZ2, LPAR3, ARHGEF3, FIS1, ADRA2C, MUC20, DOCK8, CD69, ALDOB, SLC19A3, ADGRE5, KLK8, CYP3A7, ZFP92, FADS1, PARVG, ALKBH7, ADAMTS1, DUS1L, DDIT4L, PIPOX, PGGT1B, VPS16, CD44, TM4SF1, GABRD, TMEM243, PCDHB1, EIF3A, PHACTR3, CNR2, CEACAM5, OSBPL8, SIDT1, MYEF2, ZNF883, CCDC89, CST6, MACIR, CLEC7A, PLIN4, THOC3, NBR1, FJX1, RAB35, PGBD5, RTN4RL1, SLC44A2, MMP9, LRP1B, EFHC2, KRT5, TRAPPC10, GSTP1, PLAC8, DUSP1, NOL11, CNOT7, ITGB3, MRPL21, PNPLA4, TTC9, FBLN7, CHDH, LYPD1, SLC39A3, LTO1, RPS5, MCOLN3, SATB1, RASGRP3, HSD17B4, AUTS2, POLD3, BCL2, DOCK2, FCGR2B, TNS1, LEF1, ANXA3, PPP4R2, NR2E3, OPLAH

Column: oncotarget-07-36366-s002.xlsx-GRCh38-Ensembl_gene_ID
Caption: events [32], we designed multiple pairs of outward facing primers for representative circRNA candidates (**Supplementary File S1**)
Genes (8): TRIP12, RANBP9, ACTB, NFATC3, ARHGAP5, GAPDH, PTP4A2, SPECC1

Column: oncotarget-07-36366-s007.xlsx-ovary_vs_peri_1-Unnamed_4
Caption: downstream gene targets in primary ovarian tumor versus peritoneal or lymph node metastases respectively (**Supplementary File S6**)
Genes (1135): FRK, UBXN1, NUP210, PLXNB2, LY75, CTTNBP2NL, BFAR, RALGAPB, C4A, MAP3K5, HYOU1, AUTS2, RAB10, CNOT11, MAN1A1, KMT2C, IQGAP1, RALB, CALD1, HIF1A, SMARCC1, SETD2, MGLL, SLC39A14, SRD5A3, WASF2, TK1, SLC30A5, FNDC3B, EDEM3, YLPM1, MARCHF6, VPS35, TNRC6B, TPM2, CLN5, SWAP70, BBX, EIF4G1, TLE1, CDH1, NEDD9, ERAP1, HSPA8, JMJD6, RAB1A, MGRN1, TPT1, DCP1B, PA2G4, UBXN4, IFITM1, HSBP1, ELF1, SDCBP, SNRNP200, PLSCR1, PARVA, RPS6KA3, KPNA2, IL2RG, HELZ, MFN2, COP1, CD63, DSG2, SMARCA4, GFPT1, BBS9, P4HA1, TOMM5, GAB2, PLOD3, CCT3, SOS1, SMC3, DNMT1, RPL11, PPP4C, GTF3C3, PFDN5, MIS18BP1, CRLS1, CAB39, KDM2A, HNRNPH3, RBCK1, AGPAT2, IPO5, ADD1, ITIH5, SERPINA1, TTC17, TMEM165, PABPC1, VPS11, ZCRB1, MGAT1, NGDN, TRAPPC10, THBS1, KPNA6, ZMYM3, COL5A1, RPS20, NPM1, FNDC3A, NSD3, METTL3, HEBP1, HLA-DQA1, MTCL2, GBP1, SERF2, PLXNA1, PCM1, ZNF708, CPD, GNPAT, CTNND1, CALR, MRPS24, PUM1, PJA2, SUN1, TRAK2, TASOR, NCAPD2, RAB22A, APOBEC3A, KAT2B, ZNFX1, G3BP1, SSR2, CSF1R, HLA-DQB2, CTSS, PTMA, MTDH, GBP3, PAEP, EPG5, SEPTIN6, TPI1, RB1CC1, TIMP3, INF2, TYMS, CCDC47, COMMD4, HARS1, ARPC5L, NBPF19, ZNF638, SNX17, YES1, SPEN, ARHGAP18, BLTP2, ANPEP, SUPT16H, HLA-B, GCFC2, LCN2, MSR1, HNRNPA2B1, RIPK2, AKAP13, DPYSL3, BRWD1, TAX1BP1, TMEM106A, MGAT4B, DCBLD2, NDST1, SLC25A36, MCMBP, MTPAP, ZFR, LCP1, CHD2, SNX2, CLNS1A, LAMP3, CDKN1B, SYNCRIP, RPL30, HMGB2, RAB31, TFG, PRKDC, NUP42, NINJ1, CBR4, YBX1, UBQLN1, SPDYA, DDX20, EEF1A1, TLK1, PRRC2A, CLDN1, DGCR2, REV1, MNDA, COL1A2, DOCK7, GSTP1, CRIP2, PGM2, ATG9A, HSPA14, RPL36A-HNRNPH2, RER1, PLS3, CLTA, ZNF737, CREBBP, SEC31A, CANT1, ST14, FOXK2, TRIM23, HNRNPDL, MFN1, LRMDA, GOLGA4, ADD3, CYB5R3, MAP4K4, ZBTB40, POM121, CAPRIN1, RNF103-CHMP3, CP, PSMF1, THSD4, PRR14L, USP9X, PRRC2C, SEC16A, SLC25A5, GPBP1, BTF3L4, RTCA, KREMEN1, AMD1, RPL37A, USP3, CD24, PRKCSH, ENTPD4, P4HB, SPAG1, MADD, SCNN1A, RPL10, MYO1B, ATP2A2, TRIM28, JRKL, SASH1, STRIP1, GCLC, HK1, TPP1, SENP6, SULF1, ANK3, TAPBP, LAPTM4A, DAB2IP, QSER1, H2AZ1, BZW1, HECTD1, WDR20, CWC22, TRAPPC8, HCLS1, ENO1, ZFHX3, CD44, VPS13C, CDC37, TTC28, RANBP9, CA5B, MTA1, CFLAR, MGA, PRDX1, ARID1B, CPSF6, SRCAP, RBL2, FRMD4B, PRDX2, NIPBL, PHACTR4, LTBP2, PTP4A2, KIF13B, ATXN2, TLN1, RIF1, CHTOP, HSPA9, SARAF, ABI1, TC2N, CDH11, RESF1, IL15RA, SERPINB6, CD96, PPP2R2D, USP22, PRKAA1, SMARCA5, SLC25A24, ARSB, FYB1, ANP32E, RHEX, SIRAL1, VPS29, RIN2, STAT1, GSTK1, CISD1, XYLT2, EIF3E, VPS41, KIF5B, SORL1, APP, ASH1L, QKI, FUT8, MCM4, AZIN1, CCNT2, CBL, UBR5, HNRNPK, CARM1, RBM17, HLA-DOB, NCOR2, RIOK3, ANXA11, TBCK, TSC22D1, NHSL3, PTBP3, SCRN1, PTK7, LYVE1, KIAA1217, SLC17A5, ST6GAL1, OBSL1, TONSL, IFNGR2, RNF20, ABHD2, CBFA2T2, UBE2E1, RPL23, LMO7, SRSF7, OPTN, GNAI2, BTF3, ITGB5, STMN1, CNPPD1, NUP133, DLD, PTPRF, ZNF148, ACTA2, ELP3, WSB1, CSNK2A1, ENG, FN1, LAPTM5, FCGR3B, HMGXB4, UBA5, SMC1A, HECTD4, PTP4A1, RRBP1, APLP2, MOB1B, PPM1H, LRCH3, LIFR, NFX1, ERBIN, KLHL24, MIMS1, ANKIB1, USP48, MAGED1, CCT4, DLG5, WDR36, ASAH1, CHD8, YWHAE, BSG, CCDC6, NELFCD, CAP1, EMP1, ADAR, IVNS1ABP, ALCAM, SUB1, AP2M1, SRSF10, GAPDH, SCMH1, VPS53, TMEM141, TTC39C, CTSD, MKI67, ATF7IP, NDC1, FRAS1, SRRM2, DTX3L, MACROH2A1, NUB1, RBM8A, PICALM, PNRC1, TOP2A, ERGIC2, KDM6B, FBLIM1, RPN2, ZNF592, ANXA7, PTBP1, LARS1, AP3B1, ERMP1, KRT7, SGCE, PTPN11, SHROOM3, STK38, GNA12, PRUNE1, ECE1, AMZ2, FHIP1B, ACTG1, IGFBP3, CASP3, TNFRSF12A, MYOF, HIPK2, CSRNP1, SMAD2, EPN1, ANAPC16, HSPA13, GOLIM4, YWHAQ, FBLN1, HADHA, ITGB4, RPS24, RABL6, GPNMB, ARID4B, TTC3, POGZ, CCDC91, GNL3, HMGA1, FAT1, SMG5, HIPK3, CSRNP2, SNAPC4, KDM5C, GNB1, SETX, LAMC1, RPN1, STK24, FHIP1A, LDHB, HSPG2, PRKCI, BRD2, PKN2, SPTBN1, CFH, ATP6V0C, TNRC6A, LTAP1, ASRGL1, TRPS1, DCN, MTF1, PLOD1, SPTAN1, CYLD, PIWIL1, TNS3, CTNNB1, UBXN7, BAZ2A, ARHGEF5, MSMO1, ERCC2, ZC3H7B, EPHB2, SARS1, WDR46, LGR4, ATRN, TFRC, RECQL, ANXA2, SPARC, TNC, ADAM9, ELP5, OGT, CHI3L1, LPAR3, RAD50, LTBR, RGPD8, TANC1, MTCH2, AFDN, MIEF1, SPATS2L, PDGFRL, SLC25A30, STIP1, FUBP1, EPB41L1, HPS3, RAN, NDUFA12, TARS1, MRC1, SHISA5, EPB41L2, TRAFD1, ACACA, PARP6, TXNL1, CAMSAP2, HEATR1, EPS15, HSP90AA1, SERPINE1, TGM2, FRS2, KMT2A, ZDHHC6, LUC7L3, DYNC1LI2, TP53I11, PARG, ITPR3, MX2, CDC42BPA, MTOR, TRIM22, MMP2, KDM4A, THBS2, PPP4R2, ACO1, TNKS2, PLPP2, UBE2L3, DYRK1A, KIF16B, ELOVL1, PKM, SRGAP1, NDUFA8, CALM2, SNX25, TMEM214, OGDH, TASOR2, BPTF, HMCES, CLTC, OAS3, AKT3, INTS3, PAPSS2, SPP1, SOAT1, IGF1R, SH2D4A, HSP90B1, CDH2, TJP1, SMC5, DNAJC21, TCP1, MBD5, ZMYM4, IGLL5, KDM3A, UBE2N, CDC42BPB, NFKBIA, TOP2B, SCARB2, ATP5PD, RTN4, COA3, ZZZ3, MYO5C, DOK5, SYNE2, KLC1, UBP1, SERBP1, SPIN1, SKIL, BCL2L11, OSBP, CD163, ARK2N, EWSR1, COL4A1, SSR1, SIMC1, PLVAP, LTA4H, FZD6, MLLT6, IL32, RSU1, CEP55, RAB12, PDCD6IP, STAU1, SETD5, KDM3B, NUCLEOLIN, HNRNPH1, EP300, VPS13B, PIP5K1A, MYL6, TNFSF10, MAP7, PAPOLA, NUDC, ACLY, KIF20A, RAP2C, HUWE1, MYH9, MCM3, AIMP1, RPL41, TMEM131L, ATN1, RBMS2, UROD, CCNL1, CLSTN1, DNAJB11, PTPRC, ITGB1, PPP1CC, KIDINS220, CANX, OTUD5, MYCBP2, ZC3H14, FKBP1A, NBN, DARS1, CBX5, UQCRC2, NUDT21, EIF2AK2, RBBP4, AGRN, SSRP1, PDLIM1, CERS2, ELOC, CEACAM5, CNDP2, ADAMTSL3, GPX3, NFIB, ACP3, DENND2D, BLTP3A, LYZ, ZNF318, ACTB, ZC3H11A, ANKRA2, PLOD2, RNF213, EXOC7, TXLNA, ATP2B4, IFITM2, KLF7, TMC4, STAT3, CNOT4, CCDC14, COL1A1, RBM25, GAB1, HLA-F, EYA2, ODC1, CEP350, LITAF, PATL1, ZNF410, IGF2R, SLC25A17, UBC, TBC1D4, KLHL5, MMS19, PUM2, LPAR1, IGFBP2, FBXL3, PARP14, TAGLN, PDGFC, CHD7, ANKRD12, ACTL6A, LRP6, NCKAP1, COG7, MEA1, ZNF207, ATP11B, URI1, COL3A1, PIN4, B4GALT5, MYLK, FAM199X, VCL, MID1, BCAM, MRPL15, VCP, ITGB3, GPBP1L1, AOPEP, SGPL1, RSL1D1, SPRED1, LUC7L2, AFF2, KIF21A, TMED4, CTSC, P4HTM, ANXA5, GZMB, SCYL3, STRBP, TJP2, PLCE1, PPA1, UCKL1, HNRNPUL1, TM7SF3, CSNK2B, H3-3A, OSBPL10, SLC75A1, CD74, AMPD3, CCT5, XRN1, TMEM41A, APOBEC3C, CTR9, RIGI, TBP, HLA-DQB1, SAP18, MPC2, ELF3, CELSR2, PSAP, HNRNPUL2, CHD6, BCLAF3, WNK1, CDC123, PEA15, COL6A3, MBOAT7, PNISR, LGALS9, NOTCH3, BCAS3, RASAL2, RCOR1, CYFIP1, NAXE, ADH1B, DIDO1, FUS, FLNA, USP12, EIF4EBP1, ATP5F1B, PPIE, EPHA2, CASK, PIAS1, TEX10, SLC39A6, TM9SF2, PANK2, ATRX, PTBP2, FRMD6, MYO5A, RPL37, DIP2A, GPI, COQ2, BEST1, PBX3, HDGFL3, ETF1, MAP7D2, SREK1, COPB1, MFGE8, ABCC1, ATP5F1C, ADAM10, CBLB, NID1, PARD3, SAFB, SF3B1, SLC34A2, EPB41, HP, COMT, EIF4H, PPIA, RPL31, CRIM1, ANKH, PEAK1, TPM4, CRTC1, DIP2C, METTL13, MBNL1, SIN3A, ZC3H13, ZKSCAN1, CDC42, AHCYL1, ZDHHC9, UBE3C, TOX4, MTHFS, GAK, RGL1, BIRC6, CD2AP, TBC1D22A, SEC23IP, VBP1, FHL2, MTA2, ASCC3, GRN, FBN1, RPL13A, MED15, PDS5A, CDKN1A, APOL1, PINK1, VPS39, UBE2E3, DDR1, PRPF40A, COL12A1, RNASEH2A, PSMB9, CIP2A, RPSA, ARHGEF12, GDI2, PHF3, ABCA1, PTPRS, IFT20, ZFP36L1, PRXL2A, UBE2I, USP33, GABPB2, BGN, HLA-E, PLCD1, YY1, TUT7, PHAX, LAMP1, SRP14, AKT2, ATP7A, SIGLEC1, TGIF1, ATP5PB, CHD4, EIF2B5, DDX5, WWTR1, LAMB1, GART, VCAN, PDS5B, ALDOA, ZNF398, SLC45A4, PTPN1, MLLT10, AEBP1, CHD3, SBF2, MPZL2, DAXX, ESRP1, CNOT1, CREB3L2, EYA3, ALG10B, POLDIP2, COPG1, PTPN14, EZR, SRSF11, CAST, NFAT5, G3BP2, DENND5B, PFKP, MRTFB, DDR2, SPG21, HNRNPD, UGGT1, MORC3, TAF1D, DNAJA2, SLC24A1, TBC1D15, CMPK2, MTUS1, TMF1, CSDE1, TRANK1, R3HDM2, PMPCB, ZMIZ1, TPM3, RAB11A, SNRPN, FLNB, NSD1, XPR1, CDC5L, SGMS1, ANKRD17, USP7, VPS13D, EHD2, VDAC2, BAZ1B, TCP11L2, YWHAZ, BACE2, KAZN, FAIM, RUBCN, RALGAPA2, RPL36, UBR4, NME6, WHR1, IFI6, WTAP, MAN2A1, CPLANE1, NET1, ARHGEF9, WAC, SIRT5, SMARCA2, NOP56, CLINT1, ZMIZ2, MRPS16, AGTRAP, AMOT, ANO6, PITPNB, PGD, MMP14, POMK, LRRC37A2, SPECC1, AGFG1, HSPD1, CCSER2, SAMD4B, BCAP31, EHBP1L1, KLF6, ETS1, RIMKLB, TPM1, RPS23, EIF3H, IFI16, CDH23, JUP, ARCN1, SLC2A1, SLC38A1, POLR2H, CTSB, UBE4A, PLD3, RAVER1, GLUL, EIF4B, VLDLR, GNPTAB, MPRIP, TPR, PAFAH1B1, CLCC1, CAPZB, U2SURP, SEMA3C, CLDN16, DSP, EIF4G2, CD109, HSD17B11, PLIN2, TANC2, THAP4, LMLN, DEK, FXR1, ATP1A1, ZNF706, ARFGEF1, MAF1, VIM, HDLBP, EIF3A, HLCS, ESYT2, EIF3B, TRIP12, UBE4B, POLD2, WBP2, EDN1, SFPQ, DPYSL2, DDX47, GAL3ST4, AREL1, E2F7, SCGB2A1, CMTR1, MAT2A, ILF3, NF2, UBR3, HLA-DMB, PTPRG, CD55, LIN7C, UBAP2L, SNX3, PKP4, NF1, ADGRL2, SLC40A1, NRP1, FNBP1L, BAZ1A, MTR, FBXL5, FAM120A, TMEM248, IL17RA, VAPA, TENT4B, RPL18A

Column: oncotarget-07-36366-s007.xlsx-ovary_vs_peri_1-Unnamed_5
Caption: downstream gene targets in primary ovarian tumor versus peritoneal or lymph node metastases respectively (**Supplementary File S6**)
Genes (1128): PRKDC, TMEM106A, CERS2, IFITM2, PPP4R2, SAMD4B, SLC24A1, FRMD4B, BRWD1, ZNF737, ITGB4, ZNF410, DNAJB11, YWHAE, RGL1, SPTBN1, SCMH1, COP1, MGRN1, NUDT21, UBE2L3, XRN1, SFPQ, MOB1B, AIMP1, TM9SF2, ESYT2, RIMKLB, TMED4, TFG, UQCRC2, CDC123, CBX5, PPP1CC, RHEX, MIS18BP1, RPS23, HK1, OSBPL10, NSD3, FHL2, SLC17A5, EWSR1, XPR1, RAD50, DPYSL2, RNF20, TNC, HCLS1, EDN1, ATG9A, MACROH2A1, SLC25A36, SF3B1, LAPTM4A, LTBR, PLIN2, NUCLEOLIN, SPECC1, ZFR, CD2AP, MFN1, KRT7, FNDC3B, COL12A1, CHD6, CLN5, IQGAP1, USP7, ATP6V0C, MMS19, MRPS24, RAB22A, TANC1, RPL37A, ACO1, LIN7C, CA5B, EIF2B5, BSG, EPB41L2, RPL23, CYLD, NHSL3, CTR9, RAB11A, DCBLD2, LYVE1, TMEM131L, UROD, FUBP1, WDR36, SNX3, ELF1, ZMIZ2, UCKL1, RBMS2, HSD17B11, TRIM22, IDS, EIF3E, PIK3R2, HIPK3, CTNNB1, PDGFC, AKAP13, GPNMB, GOLIM4, VPS29, APLP2, E2F7, RPSA, EMP1, UBE4B, SIRAL1, PTPN1, SLC25A24, HMCES, POGZ, ADGRL2, ARID1B, USP48, ANP32E, EIF4B, PTPN11, JMJD6, TNRC6A, MMP2, ELP5, EIF4H, HLA-DQA1, RPS6KA3, OSBP, CIP2A, EZR, PLCE1, TRIM23, ADD3, PLXNA1, ZCRB1, ACTG1, PFDN5, SGPL1, EPB41L1, TPM1, PTPRF, PTPRC, TPI1, NME6, CDC5L, QKI, TSC22D1, MCM4, KLC1, CDH1, COMT, POMK, ELP3, KDM5C, WDR46, ASAH1, AREL1, ARSB, ERCC2, EHD2, CAPZB, CSRNP2, MAN1A1, NFIB, BLTP2, NF1, WDR20, KDM6B, GABPB2, PLOD3, CDH11, CP, BTF3L4, AGTRAP, RALGAPA2, METTL3, DOK5, COL1A1, CHD7, IL32, TUT7, GZMB, SUN1, VPS13B, FLNA, SLC25A5, HMGB2, FBN1, AOPEP, SUPT16H, SNAPC4, CPSF6, FBLN1, METTL13, PNRC1, TRANK1, GAPDH, STRBP, TPP1, ZNF318, ACLY, HSPA13, NCAPD2, ATRN, APOBEC3C, ASH1L, RALB, CSNK2B, VPS11, CNDP2, TFRC, OGT, HNRNPH3, R3HDM2, GFPT1, ANXA11, SSR2, MTHFS, CCDC6, CPLANE1, HSPA8, VBP1, TRIP12, KIF20A, RABL6, CNOT1, FRK, SRSF11, CFH, AHCYL1, DIP2A, LAMP1, TNS3, FXR1, ESRP1, MYH9, SPG21, GNPTAB, LAPTM5, KREMEN1, SPP1, HYOU1, CHI3L1, SPTAN1, AFF2, UBP1, TXNL1, LY75, AGPAT2, PIWIL1, PTK7, MNDA, MBNL1, PRKCI, HADHA, ALCAM, BCAM, KDM4A, DPYSL3, PLD3, USP9X, AKT2, GDI2, ARPC5L, FAM199X, TOP2B, HNRNPK, PPIA, ZNF708, STAU1, ATXN2, SNX25, DAB2IP, COQ2, NOP56, TPR, NDST1, MTF1, STK24, ABCC1, VAPA, MKI67, ODC1, FRMD6, PPP2R2D, AEBP1, GNL3, STK38, IFNGR2, SIN3A, IFT20, SRP14, ATP7A, GOLGA4, SRD5A3, TP53I11, CNOT4, GPX3, EPG5, ALDOA, TPM2, SPATS2L, PRXL2A, CTTNBP2NL, FRS2, NUP42, ITGB3, HMGA1, KAZN, OPTN, LTA4H, PDCD6IP, APP, MGA, POLD2, HELZ, RRBP1, ACP3, APOBEC3A, PITPNB, SERF2, PNISR, H2AZ1, WTAP, RIPK2, PLXNB2, CCDC14, RIOK3, SLC2A1, COPG1, COL5A1, THBS2, TASOR, RAP2C, GLUL, IFI16, AP3B1, GPI, ANKRD17, P4HTM, TNFRSF12A, PGD, RBM8A, BEST1, CHTOP, MMP14, FUT8, PUM2, IL2RG, PLVAP, NELFCD, LTAP1, BZW1, TBC1D4, ADAM10, PKM, ANXA7, ALG10B, CREBBP, OAS3, PEAK1, AGRN, AUTS2, SMARCC1, MAP3K5, GSTP1, SPAG1, CLDN16, NFAT5, SPIN1, ADAR, ANO6, XYLT2, ZDHHC6, CDC42, FHIP1A, BAZ2A, ANXA2, PPA1, SMARCA5, TNKS2, PINK1, GPBP1L1, SLC25A30, HLA-B, ZMIZ1, SPEN, ERAP1, VCL, HDGFL3, CLTC, LTBP2, PUM1, HIPK2, LUC7L2, MIEF1, TMEM141, AMPD3, ATN1, P4HA1, REV1, GART, CHD2, KIF21A, MGAT4B, PLCD1, PSMB9, SCARB2, MX2, RPS24, ITIH5, UBXN4, DCP1B, CANX, MYCBP2, SMAD2, PAFAH1B1, PJA2, SH2D4A, TXLNA, MYOF, G3BP1, PRRC2C, SRSF7, ETS1, DTX3L, ERGIC2, TGM2, ATRX, IVNS1ABP, MTCH2, MLLT6, ARID4B, GBP1, PPP4C, MARCHF6, MAT2A, CTSD, DSG2, CDH2, SNRPN, CTSS, DLG5, ATF7IP, PRPF40A, UBE2N, KRT222, FAIM, PDGFRL, CAP1, TOX4, MAGED1, RASAL2, BAZ1B, SLC45A4, ANAPC16, CTSB, LPAR3, RANBP9, RPL37, RPN2, ELOC, CMTR1, PICALM, CPD, HNRNPA2B1, PTPRS, TPM4, ST14, VPS39, THSD4, CBLB, TGIF1, STRIP1, ATP5PB, LAMB1, FNBP1L, RIN2, HNRNPDL, PGM2, CLDN1, KIDINS220, PRUNE1, FNDC3A, ZC3H11A, GBP3, PDLIM1, ZFHX3, BCL2L11, GNA12, SAP18, RPL18A, MTDH, FAT1, ARHGEF5, GPBP1, FKBP1A, FUS, PAPSS2, ZDHHC9, TEX10, RNASEH2A, ATP11B, MPRIP, VPS13C, CASP3, BIRC6, TPT1, VCAN, SYNE2, MFGE8, NIPBL, PLS3, SETX, PATL1, CCT5, TAGLN, MADD, SCGB2A1, SLC30A5, ADAMTSL3, SERBP1, HDLBP, ANPEP, YWHAZ, CEACAM5, SIGLEC1, ASCC3, SERPINE1, RNF213, NUP210, RBBP4, TARS1, CHD3, PTBP3, JUP, NOTCH3, HARS1, HEBP1, SIMC1, PPIE, CLSTN1, PHACTR4, OBSL1, SETD2, FAM120A, SERPINB6, SEC16A, SLC39A14, NCKAP1, NDUFA12, PLOD1, AMOT, MIMS1, ATP1A1, EHBP1L1, LAMC1, CLNS1A, WWTR1, ADH1B, APOL1, TONSL, CYB5R3, MFN2, UBXN7, SBF2, ADAM9, ACTA2, ANKIB1, DIP2C, CELSR2, CCDC47, SNX2, KIF16B, RPL31, DCN, HLA-DQB1, RPL36A-HNRNPH2, ZNF398, POLR2H, DDR2, TC2N, ATP5F1B, UBE2E1, HNRNPUL2, CCDC91, PFKP, TMEM165, TMF1, LGALS9, RPL41, SLC38A1, NBN, ARHGEF9, U2SURP, SMARCA2, TOP2A, SASH1, RAVER1, PRDX2, PCM1, COPB1, CEP55, CD63, RNF103-CHMP3, CTNND1, GAB1, ZFP36L1, URI1, UBE2I, AP2M1, LARS1, CCT4, PSMF1, TBCK, RAB31, MLLT10, RESF1, LGR4, FN1, TRAPPC8, INTS3, IGFBP2, MYL6, RTCA, SPARC, EP300, PTPN14, BFAR, PHF3, MTA1, CLINT1, MBD5, CAB39, FBXL3, ABI1, LDHB, HNRNPD, DDX47, PRKAA1, RECQL, SORL1, HIF1A, GNAI2, MYLK, CMPK2, STAT3, ECE1, HLA-DQB2, GAB2, CDKN1A, LCN2, TM7SF3, ACTL6A, IFITM1, TBC1D22A, VIM, HEATR1, YBX1, YLPM1, LPAR1, LRMDA, DDX20, ILF3, NEDD9, COL1A2, USP33, POLDIP2, ERMP1, LAMP3, FBXL5, PANK2, BBX, ST6GAL1, MGLL, PARVA, NINJ1, ARHGAP18, FHIP1B, PABPC1, RCOR1, ZC3H14, MAP7D2, RUBCN, TCP11L2, DGCR2, DAXX, EPS15, HPS3, IL17RA, YWHAQ, RAB1A, UBAP2L, CCT3, KDM2A, SPRED1, RAN, CDC37, MRPL15, EPN1, CSNK2A1, UBXN1, TAX1BP1, FLNB, GTF3C3, SREK1, SNX17, SRSF10, TNFSF10, TTC39C, ITGB1, CBR4, TMEM41A, LRP6, FYB1, AMZ2, PSAP, LMO7, COA3, WASF2, AFDN, MAF1, EIF3B, PIN4, HSP90B1, TTC3, CASK, ENTPD4, COMMD4, CHD4, TMEM214, CD96, ZBTB40, DNAJA2, LCP1, RPL30, HECTD4, DIDO1, NFX1, RBM25, CEP350, SHISA5, EPHA2, HSP90AA1, RSU1, FOXK2, RPL13A, SCRN1, KDM3A, DLD, SGMS1, PHAX, TENT4B, PTBP1, ERBIN, B4GALT5, RPN1, RALGAPB, MYO5A, CAPRIN1, CALR, HECTD1, RAB10, EIF3A, CREB3L2, SHROOM3, ATP2A2, LUC7L3, NUP133, MSR1, CD24, CWC22, HSPA9, PPM1H, DNAJC21, PLPP2, SOS1, VPS53, MYO5C, SMC5, MPZL2, CLCC1, MYO1B, CCNL1, ATP5F1C, GCLC, COL4A1, TRPS1, CDH23, HUWE1, EIF2AK2, SCYL3, CISD1, PRDX1, KLF7, WHR1, DYRK1A, RIGI, BPTF, CYFIP1, KMT2C, RPL11, ARHGEF12, PARG, IGFBP3, MTR, BACE2, EDEM3, UBA5, NFKBIA, PTP4A2, THAP4, BRD2, RB1CC1, IGF2R, CD44, MID1, TAF1D, CNOT11, CALD1, PIAS1, IL15RA, PAPOLA, SRRM2, ANKRA2, CSF1R, VLDLR, SKIL, ZKSCAN1, JRKL, ZNF638, CCSER2, CHD8, WAC, RPS20, CANT1, ZNF207, SERPINA1, CDC42BPB, VDAC2, ABHD2, HMGXB4, RIF1, RSL1D1, INF2, HSBP1, YY1, MCM3, DYNC1LI2, CD163, PIP5K1A, HP, AKT3, ITGB5, SMC3, UBR5, ZNF148, HSPA14, PEA15, KPNA2, DSP, PDS5B, SIRT5, NRP1, AMD1, CRLS1, OTUD5, SLC39A6, USP12, TNRC6B, PARP6, LITAF, TAPBP, DOCK7, MAP7, NID1, NDC1, TRAPPC10, UBE4A, RPL36, MRTFB, PKN2, ARCN1, TLN1, RTN4, SLC34A2, COL3A1, MTCL2, NAXE, ZMYM3, MGAT1, PRR14L, COG7, UBR3, ANXA5, SEPTIN6, UBE3C, SEC31A, PA2G4, CSDE1, PLSCR1, ENO1, MRC1, MAN2A1, LYZ, MBOAT7, ANKH, STAT1, KIAA1217, HNRNPUL1, ACACA, RBM17, EEF1A1, BGN, PBX3, CRIP2, ACTB, AZIN1, BBS9, DDR1, SMG5, TASOR2, ZMYM4, ATP5PD, SULF1, MPC2, TANC2, HLA-DMB, ASRGL1, RER1, MTUS1, G3BP2, SETD5, ZC3H13, TYMS, SSR1, KLHL5, SMARCA4, EIF4G2, MAP4K4, SOAT1, ITPR3, PLOD2, ZZZ3, UGGT1, HNRNPH1, TRAK2, SGCE, GNPAT, ZNF592, TJP1, RPL10, GNB1, GRN, UBR4, IPO5, TMEM248, VCP, P4HB, BCLAF3, SDCBP, UBE2E3, TOMM5, UBQLN1, VPS13D, ELF3, EIF3H, DEK, RBL2, TTC17, THBS1, MTOR, CRTC1, MED15, BCAP31, VPS35, GCFC2, CD55, SYNCRIP, SPDYA, SLC25A17, TCP1, HLA-DOB, CARM1, FBLIM1, WNK1, TBC1D15, SENP6, ADD1, KIF5B, KLF6, SLC75A1, ZC3H7B, BLTP3A, SAFB, WSB1, SLC40A1, NCOR2, PARP14, EXOC7, PAEP, TLE1, LIFR, TPM3, CDKN1B, ZNFX1, ANK3, PKP4, HLA-F, PTPRG, ZNF706, NPM1, TMC4, NSD1, GAL3ST4, MTPAP, OGDH, YES1, ELOVL1, TLK1, PARD3, SARAF, TBP, ANKRD12, KLHL24, CAST, CDC42BPA, FZD6, CD74, ABCA1, SUB1, TJP2, CNPPD1, TRIM28, KMT2A, PRRC2A, EIF4EBP1, QSER1, MRPS16, COL6A3, DNMT1, SRCAP, SWAP70, EYA2, TTC28, IGF1R, VPS41, CTSC, NUB1, ARK2N, DARS1, PTBP2, GAK, CFLAR, IFI6, RBCK1, STMN1, EIF4G1, USP22, CLTA, TIMP3, BAZ1A, CBFA2T2, NF2, MORC3, SMC1A, NUDC, FRAS1, BCAS3, LMLN, PRKCSH, SEC23IP, NDUFA8, ETF1, TK1, MCMBP, UBC, HLA-E, LRCH3, DENND2D, EYA3, KPNA6, SEMA3C, HSPG2, CRIM1, SSRP1, WBP2, MTA2, GSTK1, PMPCB, AGFG1, USP3, EPB41, MSMO1, HLCS, DENND5B, TRAFD1, MEA1, ARFGEF1, STIP1, HSPD1, SNRNP200, EPHB2, ATP2B4, KDM3B, SRGAP1, CD109, BTF3, KIF13B, PTMA, CSRNP1, DDX5, SCNN1A, KAT2B, RAB12, PTP4A1, CCNT2, NET1, NGDN, CAMSAP2, PDS5A, ENG, CBL
